Paper: PMC11465924
Source: Rummagene, which extracts columns of genes from supplementary tables. Genes are given as human symbols even where the study used another organism, and not in the table's order.

Column: 12964_2024_Article_1856.nxml-Table_2-CAC
Genes (5): APC ATM KRAS MET PIK3CA
